Paper: PMC4569862 (part 1 of 2)
Gene lists read by software from the paper's tables and supplementary files (Rummagene). Names were converted to human gene symbols, whatever the organism studied; row order is not kept.

Column: Table_5.XLSX-1_zebra_RSv_CR-Table_S5-1_Transcriptional_regulators_identified_by_Pathway_Studio_for_the_common_genes_between_RSV_and_CR_in_visceral_adipose_tissues_of_DIO_zebrafish
Caption: Supplementary Table **S5**  Click here for additional data file
Genes (37): ADIPOQ, CD36, CEBPA, CGN, CNR1, CREBBP, EGF, EP300, EPAS1, FOXA1, FOXA2, GCG, GH1, GHRH, HNF4A, IGF1, IGF2, IL6, INS, LEP, LPL, MAPK1, MAPK3, MMP3, NOS2, NR1H3, NR2F2, PPARA, PPARD, PPARG, PPARGC1A, RXRA, SGMS1, SP1, SREBF1, THRA, THRB

Column: Table_5.XLSX-2_human_RSV_CR-Table_S5-2_Transcriptional_regulators_identified_by_Pathway_Studio_for_the_common_genes_between_RSV_and_CR_in_subcutaneous_adipose_tissues_of_obese_humans
Caption: Supplementary Table **S5**  Click here for additional data file
Genes (29): ACE, ADIPOQ, APOE, ATF4, CEBPA, CEBPD, EGF, EP300, ESR1, FOSL1, HIF1A, IFNG, IL1B, INS, MAPK1, MAPK14, NR1H4, NR1I2, NR1I3, NR3C2, NRG1, POU2F1, PPARA, PPARG, PRL, RARRES2, SP1, TCF3, TCF4

Column: Table_5.XLSX-3_zebra_obesity-Table_S5-3_Transcriptional_regulators_identified_by_Pathway_Studio_for_the_common_genes_between_female_and_male_DIO_zebrafish
Caption: Supplementary Table **S5**  Click here for additional data file
Genes (48): ADIPOQ, CEBPA, CEBPB, EIF4G1, EPAS1, FGF21, FOXA1, FOXA2, FOXA3, FOXM1, FOXO1, GCG, GH1, GHRH, HIF1A, HMGA1, HNF1A, HNF1B, IGF1, IGFBP1, IL1B, IL6, INS, LEP, NCOA2, NFE2L2, NOX4, NR5A2, NTRK2, OSM, PPARA, PPARD, PPARG, PPARGC1A, PRRT2, RAPGEF3, RORC, RXRA, SETD2, SLC2A4, SOD2, SP1, SREBF1, SRSF1, STAT5B, TF, TNF, UCP3

Column: Table_5.XLSX-4_human_obesity-Table_S5-4_Transcriptional_regulators_identified_by_Pathway_Studio_for_the_common_genes_between_female_and_male_DIO_zebrafish
Caption: Supplementary Table **S5**  Click here for additional data file
Genes (345): ACE, ACE2, ACKR3, ACVRL1, ADAMTS9, ADIPOQ, ADK, ADM, ADM2, ADORA1, ADORA2A, ADORA3, ADRB3, AGER, AGT, AGTR1, AHR, AKAP12, AKT1, ALB, ALK, ALOX12, AMELX, ANXA2, APLN, APOE, APP, AR, ATF4, AVP, AZU1, BACH1, BATF, BCL2, BDKRB1, BIRC3, BIRC5, BMP4, BMPR2, C1QTNF3, C5, CALCA, CARD10, CASR, CAT, CBR1, CCK, CCKBR, CCN2, CCND2, CCR1, CCR2, CCR3, CCR5, CD151, CD1A, CD9, CDKN1A, CEBPA, CEBPB, CFB, CFH, CHEK1, CHI3L1, CIAPIN1, CIITA, CNR1, CNR2, COL18A1, COPS8, CREB1, CREB3L1, CREB3L3, CREG1, CRP, CRTC1, CRYAB, CSF1, CSF2, CSF3, CTF1, CTH, CTNNB1, CTSB, CX3CL1, CX3CR1, CYBA, CYBB, CYP1B1, CYSLTR1, DCN, DLC1, DMD, DRD2, DUSP1, DYRK1A, EDN1, EFEMP1, EGF, EIF4E, ELANE, ENPP2, EP300, EPHA1, EPHA2, EPHB4, EPO, ESR1, ESR2, ETS1, F10, F2RL1, FABP5, FASN, FBLN5, FCGR2A, FGF2, FLI1, FLNA, FMOD, FOLH1, FOSL1, FOXO1, FPR1, FURIN, GAB2, GADD45A, GADD45B, GAST, GCG, GDF15, GDF2, GDF9, GH1, GHR, GPER1, GPR4, HACE1, HDAC4, HGF, HIC1, HIF1A, HIF3A, HMGA1, HMGA2, HMGCR, HMOX1, HPGD, HRH1, HSD11B1, HSF4, HSPG2, HTR4, HTRA1, ID1, IDO1, IFI30, IFNG, IGF1, IGF2, IL11, IL13, IL18BP, IL1A, IL1B, IL1RN, IL22, IL3, IL4, IL5, IL6, IL6R, ILK, INHBA, INS, IRF1, ITGA1, ITGAV, JAK2, JUND, KCNJ12, KITLG, KL, KLF6, KRAS, LAMA5, LDLR, LEF1, LEP, LGR5, LOX, LRP5, LRP6, LUM, MAF, MAP2K6, MAP3K7, MAPK14, MAPK7, MAX, MBD1, MC2R, MECP2, MET, MMP12, MMP2, MMP9, MPO, MRTFA, NDRG2, NFATC2, NFE2L2, NFKB1, NGFR, NIPSNAP3B, NOS3, NOX4, NPC1, NPPA, NPPB, NPR1, NPR3, NPY5R, NR1H2, NR1H3, NR1H4, NR1I3, NR3C2, NR4A1, NRAS, NSD2, NTRK2, NTRK3, NUCLEOLIN, OLR1, ORM1, OSM, PARP1, PAX6, PCNA, PCSK9, PDGFC, PDPK1, PGF, PGR, PIK3R1, PKM, PLAU, PLAUR, PLCG1, PLG, PML, PPARA, PPARD, PPARG, PRDX6, PRKCB, PRL, PROK1, PRRT2, PSIP1, PTEN, PTGER2, PTGER4, PTGES, PTGS1, PTGS2, PTH, PTHLH, PTP4A3, PTPRJ, RAC1, RAPGEF5, RARB, RECK, RELA, REN, RHOC, RIPK1, RLN2, ROCK1, RRM2, RUNX1, S100A4, S100A7, SCGB1A1, SDC1, SELPLG, SEMA3F, SENP1, SERPINA3, SERPINB5, SERPINE1, SERPINE2, SERPINF1, SERPINH1, SETD2, SFRP4, SIRT6, SLC25A5, SLPI, SMAD2, SMAD3, SMAD4, SMARCA4, SMO, SOAT1, SOD1, SP1, SPI1, SRC, STAT1, STAT3, STAT5B, TAF4B, TBX20, TCF7L2, TFAP2A, TFAP2B, TFF3, TGFB1, TGFB2, TGFB3, TGFBR1, TGFBR2, THBS2, THPO, TIMP4, TNF, TNFRSF11B, TNFRSF1A, TNFSF12, TNFSF13B, TWIST2, UCHL1, UTS2, VCAN, VEGFA, VLDLR, WASF3, XIAP, YY1, ZFP36, ZKSCAN3, ZNF24

Column: Table_4.XLSX-1_zebra_RSV_CR-Table_S4-1_Transcriptional_regulators_identified_by_iRegulon_for_the_common_genes_between_RSV_and_CR_in_visceral_adipose_tissues_of_DIO_zebrafish
Caption: Supplementary Table **S4**  Click here for additional data file
Genes (20): CEBPB, CEBPD, EP300, FOXA1, FOXA2, GATA1, GATA2, HDAC2, HNF4A, MBD4, NFIC, NR2F2, PBX3, POLR2A, REST, RXRA, SREBF1, TAF1, TCF12, TEAD4

Column: Table_4.XLSX-2_human_RSV_CR-Table_S4-2_Transcriptional_regulators_identified_by_iRegulon_for_the_common_genes_between_RSV_and_CR_in_subcutaneous_adipose_tissues_of_obese_humans
Caption: Supplementary Table **S4**  Click here for additional data file
Genes (19): CEBPB, CEBPD, EP300, FOXA1, FOXA2, GATA2, GATA3, HDAC2, HEY1, HNF4A, HNF4G, IRF1, MAFK, NR2F2, POLR2A, RCOR1, SMC3, SP1, UBTF

Column: Table_4.XLSX-3_zebra_obesity-Table_S4-3_Transcriptional_regulators_identified_by_iRegulon_for_genes_dysregulated_in_common_between_female_and_male_DIO_zebrafish
Caption: Supplementary Table **S4**  Click here for additional data file
Genes (14): CEBPB, CEBPD, EP300, FOXA1, FOXA2, GATA1, HDAC2, MBD4, NFIC, NR2F2, NR3C1, POLR2A, RXRA, TCF12

Column: Table_4.XLSX-4_human_obesity-Table_S4-4_Transcriptional_regulators_identified_by_iRegulon_for_genes_dysregulated_in_common_between_obese_human_females_and_males
Caption: Supplementary Table **S4**  Click here for additional data file
Genes (10): CEBPB, EP300, HDAC2, RAD21, REST, SPI1, STAT3, TBL1XR1, TCF12, TFAP2A

Column: Table_2.XLSX-1_zebra_RSV-Unnamed_1
Caption: Supplementary Table **S2**  Click here for additional data file
Genes (27): APOA1, APOE, BRD7, CCNB1, CCNB2, CD9, CKB, CLDN6, CTSS, DOP1B, FADS2, FBP1, GATM, GPR137C, HOMER3, IGFBP1, KPNA2, NASP, SERPINA1, SLC38A4, SOX4, SPTAN1, TF, TM4SF4, UCP3, ZAR1, ZP3

Column: Table_2.XLSX-2_zebra_CR-Unnamed_1
Caption: Supplementary Table **S2**  Click here for additional data file
Genes (527): A2M, AAMP, ACAA1, ACAT2, ACBD7, ACE, ACLY, ACTB, ACTBL2, ACTC1, ACVR2B, ADAM8, ADH5, ADIPOR1, AFMID, AGBL5, AGMAT, AGPS, AGR2, AGT, AGXT, AHCY, AHSG, AIF1L, AKAP17A, ALDH8A1, ALG8, ALLC, ANKHD1, ANXA2, ANXA3, APOA1, APOA4, APOE, APPBP2, AQP3, ARG2, ARL4D, ARL5C, ARRB2, AS3MT, ASB6, ASMTL, ASPDH, ATP1A1, AUTS2, B3GNT5, BATF, BBS7, BCAT1, BCL2L13, BCL6, BOP1, BRIX1, BRMS1, BTF3, C2CD2L, C3, C8A, CA2, CACNA1C, CAPN9, CASP2, CASP4, CAT, CBR4, CBS, CCNB1, CCT2, CD9, CDC20, CDK1, CDK5RAP3, CDKN3, CFAP263, CFB, CFH, CFI, CFL2, CGB7, CHAC1, CHGA, CHST14, CIAO1, CIB2, CIDEB, CIRBP, CISH, CITED2, CKB, CKM, CKMT1A, CLCN3, CLDN1, CLDN6, CLDN7, CLIC3, CLN3, CLTC, CMBL, COL11A1, COL1A1, COL1A2, COMTD1, COPZ2, CORO1A, CP, CPA1, CPA2, CPEB4, CPOX, CRABP1, CRAT, CRY2, CRYL1, CTH, CTRB2, CTSZ, CXCL14, CYB5R3, CYBRD1, CYP26A1, CYP3A4, CYP51A1, CYP8B1, DACT1, DDX54, DDX59, DHCR7, DHRS13, DIO1, DIO2, DLX3, DNAAF4, DNAJB1, DNAJB4, DNAJC1, DNALI1, DOHH, DOP1B, DPYD, DPYSL5, DRAM1, DRC2, DYNC1H1, DYNC1LI2, EEF1B2, EEF1G, EEF2, EFHC1, EGFR, EHHADH, EIF2B2, EIF2B3, EIF3H, EIF4A1, EIF5B, ELAVL4, ELL2, ELOVL2, ELOVL6, ELOVL7, ENPP6, F2, F5, FADS2, FARSA, FBP1, FECH, FERMT3, FGA, FGB, FGFR1, FGG, FGGY, FKBP1A, FKBP9, FOXD2, FRA10AC1, FTCD, FZD8, GABBR1, GADD45B, GADD45G, GALK1, GALNS, GAMT, GATM, GBP3, GC, GCG, GDA, GFER, GFRA1, GGCT, GINS2, GMNN, GNAT2, GNPTAB, GOLGA5, GPC4, GPR137C, GPR173, GPT, GPX1, GPX4, GRIN1, GRN, GSTT1, GTPBP4, H2BC17, HAO1, HBZ, HELLS, HES1, HEY1, HGD, HHIPL1, HJV, HK2, HNF1A, HNRNPA0, HOMER1, HORMAD1, HOXD10, HPX, HSD17B3, HTRA1, HUWE1, IARS1, ID1, ID2, IFT54, IGF1, IGF1R, IGFBP1, IGFBP2, IMP3, IMPACT, INKA1, INS, INSM1, IRF8, JUNB, KCTD12, KDM8, KIN, KLF13, KLHL26, KMO, KPNA2, KRT18, KRT3, KTN1, LARP1B, LCMT2, LCP1, LGALS9, LHX1, LHX3, LIPA, LIPC, LPIN1, LRAT, LRPAP1, LRRC59, LRRN1, LTV1, LYAR, LYN, LYSMD3, MAF, MAK16, MAN1A2, MAP2K1, MAPK12, MBNL3, MCFD2, MCM4, MCM6, MDH1, MFSD2A, MGAT4B, MMP9, MNX1, MPEG1, MPP1, MRPS34, MSRB2, MTFR1, MVP, MX1, MX2, MYL10, NASP, NCAPD3, NCAPG, NCF1, NCK2, NDUFA12, NEIL3, NEUROD1, NFYA, NFYB, NID1, NKAIN4, NKX2-1, NKX2-2, NKX6-1, NME4, NOC2L, NOP14, NPC2, NPHS2, NPLOC4, NQO1, NR1D1, NR1H4, NR4A1, NR5A2, NSA2, NSF, NUCB2, NUCKS1, NUP155, NUP88, NUS1, ODAD4, OLA1, OLFM2, OPCML, OPN1LW, P2RX4, P4HB, PABPC4, PABPN1, PAH, PAPSS2, PATJ, PBK, PCGF6, PCK2, PDC, PDHX, PDIA4, PDIA5, PDYN, PER1, PFKFB4, PGAM2, PGD, PHGDH, PIH1D1, PLA2G12B, PLEK, PLG, PLIN2, PLS1, PNO1, PNPLA7, POLA2, PPP1R3B, PPP2R5E, PPP4R1, PSMC3IP, PSME4, PTK2B, PTN, PTP4A3, PTPN6, PVALB, PYGB, QSOX1, RAB3C, RAB40C, RAD54B, RALGPS2, RBM15, RCN3, RDH12, RHOF, RHOG, RHOV, RILPL2, RIMKLB, RLBP1, RND1, RNF114, ROBO4, RP2, RPL13A, RPL15, RPL19, RPL26, RPL39, RPL4, RPL5, RPLP1, RPS10, RPS2, RPS24, RPS29, RPS4X, RRM2B, RSL24D1, RTN1, RTN4RL2, S100A4, SCFD2, SCG3, SCG5, SDR16C5, SEC61A1, SEC61B, SELENOM, SEMA3A, SERPINA1, SERPINC1, SERTAD2, SF3B5, SFRP1, SGSM3, SH3BGRL2, SLC13A2, SLC1A3, SLC1A4, SLC25A5, SLC2A2, SLC30A7, SLC35B1, SLC35B4, SLC38A4, SLC39A1, SLC44A4, SLC5A1, SMC2, SNCB, SND1, SNX7, SOCS3, SOX1, SOX7, SPARC, SPATA13, SPATA18, SPATA4, SPTLC3, SRD5A2, SRD5A3, SRI, SRL, SSH1, STAP1, STARD3NL, STAT4, STOM, STXBP6, SULT1A1, SYPL1, TAF6L, TARS1, TAT, TCN2, TDO2, TDP2, TECR, TENT5C, TESC, TF, TFB2M, TFIP11, TGFBI, TGIF1, TIPE3, TM4SF5, TMCO1, TMED2, TMEM147, TMEM37, TMOD4, TNNI2, TNNT3, TOB1, TOMM70, TPK1, TPR, TPT1, TRABD, TRAM1, TRIM36, TSKU, TSPAN13, TSPAN33, TTC1, TTC39C, TTR, TUBA3D, TXN2, TXNDC17, TXNL1, TYMS, TYRP1, UCK1, UCP2, UCP3, UFSP2, UPB1, UPP2, UTP4, UXT, VAMP1, VAX1, VDAC1, VEGFA, VLDLR, VPS13A, VTN, WARS1, WASF3, WDHD1, WDR45B, XBP1, YES1, YIPF2, ZDHHC13, ZNF598, ZRANB1

Column: Table_2.XLSX-3_human_RSV-Table_S2-3_Genes_regulated_by_RSV_in_subcutaneous_adipose_tissues_from_obese_human_males_treated_with_RSV
Caption: Supplementary Table **S2**  Click here for additional data file
Genes (526): ABCB11, ABCC6, ACE2, ACP3, ACP5, ACTA1, ADA2, ADAM8, ADAMTS18, ADAMTS9, ADAMTSL1, ADAP2, ADGRE1, ADGRE2, ADGRE3, ADGRG3, ADRA2A, ADRB3, AHSP, ALAS2, ALCAM, ALDH1L1, ALDH4A1, ALOX5, ALPL, ANGPT2, ANKRD44, ANO5, ANXA3, AOAH, APOB, APOC1, AQP9, ARAP2, AREG, ARHGAP15, ARHGAP9, ASPNAT, ATP1B1, BCAT1, BCL11A, BIN2, BMP2, BTK, BTLA, C1orf162, C3AR1, C5AR1, C5AR2, C6, C9orf72, CA1, CA12, CA2, CADM2, CARD16, CCDC15, CCDC3, CCDC88A, CCDC88C, CCL19, CCL2, CCL22, CCL24, CCL5, CCN1, CCR1, CCR2, CCR7, CD163, CD180, CD1D, CD226, CD244, CD27, CD274, CD300A, CD300E, CD300LB, CD300LF, CD37, CD3D, CD3E, CD3G, CD48, CD52, CD79A, CD84, CD86, CD8A, CD96, CES1, CETP, CFAP221, CH25H, CHI3L1, CHI3L2, CHIT1, CKM, CLC, CLEC12A, CLEC1B, CLEC4E, CLEC7A, CNIH3, COL1A1, CORO1A, CP, CPVL, CPXM1, CR1, CR1L, CRABP2, CRHBP, CSF1R, CSF2RB, CSF3R, CSN1S1, CTSS, CX3CR1, CXCL10, CXCL16, CXCL8, CXCL9, CXCR1, CXCR2, CXCR4, CXorf65, CYBB, CYFIP2, CYP27A1, CYP4F3, CYTIP, DAPP1, DCAF12, DEFB132, DEPP1, DHRS9, DNASE2B, DOCK10, DOCK3, DOCK5, DOCK8, DOK2, DPEP2, DYNLT2B, ECHDC3, EGFL6, EGR1, ELAPOR1, EPB42, EPSTI1, ERAP2, EVI2A, FABP3, FADS1, FADS2, FBP1, FCER2, FCGBP, FCMR, FCN1, FCN3, FCRL1, FCRL3, FERMT3, FFAR2, FGD3, FGF1, FGF13, FGFBP2, FGR, FLACC1, FMN1, FNDC1, FOLR2, FOS, FPR1, FPR2, FPR3, FYB1, GALR1, GAPT, GBP5, GCA, GDF15, GFRA2, GGTA1, GJA5, GK, GLT1D1, GM2A, GMPR, GP1BA, GPC4, GPNMB, GPR141, GPR174, GPR183, GPR65, GRAP2, GRIN2B, GSDMA, GSTM1, GYPA, GYPB, GYS2, GZMH, GZMK, H3C10, HAL, HAVCR1, HAVCR2, HBM, HCK, HCST, HEMGN, HERC5, HEY2, HK3, HLA-DOB, HLA-DQA1, HLA-DQB1, HORMAD1, HP, HPGDS, HPR, HPSE, HRH2, HSD17B13, HSH2D, IFI30, IFI44L, IFI6, IFIT1B, IFIT2, IFITM10, IKZF1, IKZF3, IL10RA, IL18, IL18RAP, IL1B, IL1R2, IL1RN, IL2RB, IL2RG, IL6, IL7R, IPCEF1, IRX6, ITGA2B, ITGA3, ITGAL, ITGAM, ITGAX, ITGB2, ITGB3, ITGB7, ITK, JAML, JCHAIN, KCNAB2, KCNJ15, KLHL30, KLHL31, KLRF1, KRT23, KRT33A, KYNU, LAPTM5, LBP, LDLR, LEF1, LEP, LILRA1, LILRA2, LILRA3, LILRA5, LILRB1, LILRB2, LIPA, LMOD1, LOC400499, LRRC25, LRRFIP1, LRRK2, LST1, LTF, LY75, LY86, LYN, MAL2, MAPK13, MAPT, MB, MCTP2, MEFV, MFSD12, MGAM, MICAL2, MILR1, MMP25, MMP7, MMP8, MMP9, MNDA, MPP1, MPV17L, MPZL3, MROH5, MS4A1, MS4A4A, MS4A6E, MSR1, MT1A, MT1M, MX1, MXD1, MYH11, MYL1, MYO1F, MYO1G, MYOC, MYOZ1, NCAPH, NCEH1, NCF2, NCKAP1L, NCS1, NEB, NECAB1, NET1, NFE2, NKG7, NLRC4, NLRP12, NOD2, NPL, NPR3, NQO1, NR2F1, NRGN, NRIP3, NTRK3, NUAK2, NUP210, OAS1, OR2W3, OR6C4, OSBP2, P2RX1, P2RX6, P2RX7, P2RY10, P2RY13, P2RY14, PADI2, PADI4, PANK2, PARP15, PARVG, PCLO, PDE11A, PDE7A, PDZK1IP1, PF4, PHOSPHO1, PIK3AP1, PILRA, PIM2, PIP4K2A, PLAC8, PLCB2, PLCD4, PLEK, PLEKHG6, PLXNC1, PNPLA3, POLE2, PPBP, PRF1, PRKCB, PRND, PROK1, PROK2, PROKR1, PTCHD3, PTCHD4, PTGS1, PTGS2, PTPN22, PTPRC, PVALB, R3HDM4, RAB27B, RAC2, RALGPS2, RARRES2, RASGRP1, RASSF2, RASSF5, RBP5, RFC1, RGS1, RGS18, RGS2, RHOH, RIPOR2, RNASE2, RNASET2, RNF182, RORB, RPS6KA1, RSAD2, RSPO1, RUNDC3A, S100A12, S100A8, S100A9, S1PR4, SAA1, SAA2, SAMSN1, SCD, SCIMP, SCIN, SCN11A, SDS, SELE, SELL, SELPLG, SEMA4D, SERPINA1, SERPINB2, SFRP1, SFRP4, SH2D1A, SIGLEC14, SIGLEC5, SIGLEC9, SIM1, SIRPB1, SIRPD, SIRPG, SIT1, SLA, SLAMF6, SLAMF7, SLC11A1, SLC14A1, SLC15A2, SLC16A6, SLC1A3, SLC24A4, SLC25A37, SLC25A39, SLC38A1, SLC38A5, SLC39A14, SLC45A4, SLC4A1, SLC7A10, SLC7A7, SLCO2A1, SLCO4C1, SLN, SMCHD1, SNCA, SNCG, SORL1, SPN, SPP1, SPRY4, ST14, STAP1, STOX1, SUCNR1, SULT1B1, TAGAP, TARP, TASL, TBC1D10C, TBXAS1, TCL1A, TENT5C, TESPA1, TF, TFEC, TFPI2, TGFB2, THEMIS, THEMIS2, TIAM1, TIGAR, TLR1, TLR2, TLR6, TLR8, TM4SF19, TMEM154, TMEM40, TMEM45B, TMEM71, TNFAIP6, TNFRSF10C, TNFSF13B, TNIK, TRAF3IP3, TRAT1, TREM1, TREM2, TREML1, TSPAN16, TSPAN5, TTN, TUBB1, TXK, VAV1, VEGFD, VLDLR, VNN2, VSIG4, XK, ZNF267, ZNF675

Column: Table_2.XLSX-4_human_CR_female-Table_S2-4_Genes_regulated_by_CR_in_subcutaneous_adipose_tissues_from_obese_human_females
Caption: Supplementary Table **S2**  Click here for additional data file
Genes (376): ABCA1, ABHD5, ACLY, ACSL1, ACTB, ACTN1, ADAMTS5, ADD3, ADH1B, ADIPOQ, ADIPOR2, AEBP1, AGPAT2, AGTR1, AKR1C1, AKR1C2, AKR1C3, ALDH1A1, ALDH3A2, ALDOA, ALDOC, ANG, ANGPT1, ANGPTL4, ANK2, ANOS1, ANXA1, ANXA2, ANXA5, APOD, APOE, APP, AQP1, ARHGEF40, ARL6IP5, ASAH1, ASPH, ATP1A2, ATP1B1, ATP2B4, ATP5F1B, ATP5MC2, ATP6V0E2, BST2, C3, C6orf62, CALM1, CAP2, CAT, CAV1, CAV2, CAVIN2, CCDC69, CCND1, CCND2, CCNI, CD151, CD164, CD248, CD302, CD36, CD74, CDKN1B, CDKN1C, CDO1, CEBPA, CEBPD, CEP68, CES1, CFH, CIDEA, CILP, CIRBP, CLEC3B, CLU, COBLL1, COL15A1, COL3A1, COL4A1, COL4A2, COL5A2, COL5A3, COTL1, COX7A1, CPM, CRYAB, CSRP2, CST3, CTIF, CTSL, CYCS, DBI, DEPP1, DHCR24, DHDDS, DICER1, DLD, DLST, DOCK6, DUSP14, ECHDC1, ECHDC2, ECHDC3, ECM2, EEF1B2, EHBP1, EHD2, EIF3E, EIF3F, EIF3H, EIF4A2, EIF5A, ELOVL5, EMP1, ENO1, ENPP2, EPB41L4B, ESR1, FADS3, FAM13A, FASN, FAT1, FAU, FBLN1, FBLN2, FMO2, FMOD, FN1, FOLR1, FZD4, GADD45B, GAPDH, GDPD5, GLUL, GLYAT, GNAS, GNG11, GNS, GPD1, GPD1L, GPI, GPNMB, GPX1, GPX3, GSN, H3-3B, H4C3, HACD2, HBB, HEY1, HIGD1A, HILPDA, HK2, HLA-E, HNRNPA1, HNRNPH1, HNRNPH3, HOOK2, HSPA12A, HSPA9, HSPB7, ID1, ID4, IFI30, IGBP1, IGF1, IGFBP3, IGFBP4, IGFBP6, IL1R1, IMPA2, INSIG1, INSR, IRF8, ISLR, ITGA7, ITGB1BP1, JUND, KANK1, KCTD12, LDHA, LEP, LEPROT, LIMCH1, LIPA, LIPE, LMO3, LMOD1, LOX, LOXL2, LPGAT1, LPIN1, LPL, LRP1, LUM, MAOB, MAP1B, MAP2K1, MARK1, MATN2, MBP, MCAM, MCF2L, MDFIC, ME1, MEGF9, MFAP5, MMD, MME, MMP2, MMP9, MT1E, MT1X, MTCH2, MXI1, MXRA5, MYCBP2, MYLIP, NACC2, NAP1L1, NEK7, NFKBIA, NME1, NNMT, NOTCH3, NPIPB3, NPM1, NPR3, NPY1R, NQO1, NQO2, NR3C1, NRIP1, NSA2, NTRK2, OXCT1, PDHA1, PDXK, PDZD2, PEMT, PFN1, PIK3R1, PLA2G2A, PLA2G4A, PLPP1, PLPP3, PLTP, PLVAP, PNPLA2, PON2, POSTN, PPA1, PPL, PPP1R1A, PPP2R1B, PRDX2, PRDX3, PRDX6, PSAP, PTPN11, PTPRF, PYGL, RAB5IF, RAB9A, RACK1, RARRES2, RBFOX2, RBP4, RBPMS, RETSAT, RGS3, RGS5, RHOBTB3, RHOQ, RNASE4, RPL10A, RPL11, RPL12, RPL13, RPL13A, RPL14, RPL15, RPL17, RPL18, RPL19, RPL21, RPL22, RPL24, RPL28, RPL29, RPL3, RPL30, RPL35A, RPL36, RPL36A, RPL36AL, RPL37, RPL5, RPL7, RPL8, RPL9, RPLP1, RPN2, RPS10, RPS13, RPS15, RPS16, RPS17, RPS2, RPS21, RPS25, RPS26, RPS27, RPS3, RPS3A, RPS6, RPS7, RPS8, RPS9, RTN3, RTN4, S100A4, SCD, SCRN1, SEMA3C, SERF2, SERINC3, SERPING1, SIK2, SLC19A3, SLC24A3, SLC25A1, SLC39A14, SLC5A3, SNRK, SPARC, SPP1, SPTAN1, SPTBN1, SRPX, SRRM2, STK24, STON1, STS, SULT1A1, SULT1A2, SYNPO, TCF7L2, TF, THYN1, TKT, TLE5, TMED2, TMEM100, TMEM135, TMEM230, TNFRSF21, TNIP1, TRA2A, TRIM16, TRIM8, TSPO, TUBB2A, TUBB3, TUBB4B, TUBB6, TXNIP, UCHL1, USP13, VCAN, VEGFA, VLDLR, WASHC4, YBX1, YWHAZ, ZFAND5

Column: Table_2.XLSX-5_human_CR_male-Table_S2-5_Genes_regulated_by_CR_in_subcutaneous_adipose_tissues_from_obese_human_males
Caption: Supplementary Table **S2**  Click here for additional data file
Genes (967): AAMDC, ABCA1, ABCA8, ABHD5, ACACB, ACKR1, ACKR3, ACLY, ACOT13, ACOX1, ACP5, ACSL1, ACSM5, ACTA2, ACTB, ACTG1, ACTN1, ACTN4, ACTR1A, ACTR2, ACVR1, ADD3, ADH1B, ADH5, ADI1, ADIPOQ, ADIPOR2, ADRA2A, ADRB2, AEBP1, AGA, AGPAT2, AGTR1, AIMP2, AK1, AKAP1, AKAP12, AKR1C1, AKR1C2, AKR1C3, AKR7A2, ALAS1, ALCAM, ALDH1L1, ALDH3A2, ALDH6A1, ALDH9A1, ALDOA, ALDOC, AMOTL2, ANG, ANGPT1, ANGPTL4, ANK2, ANOS1, ANP32A, ANP32E, ANXA1, ANXA11, ANXA2, ANXA5, ANXA6, AP2M1, AP2S1, APMAP, APOD, APOE, APOLD1, APP, AQP1, AQP7, ARF4, ARHGDIA, ARHGEF10, ARHGEF40, ARHGEF6, ARID5B, ARL6IP1, ARL6IP5, ARPC1B, ARPC2, ARPP19, ASAH1, ASMTL, ASPH, ASPN, ASS1, ATF5, ATM, ATP1A2, ATP1B1, ATP2A2, ATP2B4, ATP5F1C, ATP5MC2, ATP5MF, ATP6V0E2, ATP6V1D, ATP6V1E1, ATR, AURKAIP1, AZIN1, B4GALT5, BAG3, BASP1, BCAP31, BHMT2, BLCAP, BLTP2, BLVRA, BNIP3L, BSG, BTF3, C1QB, C1QTNF1, C3, C6orf62, CA4, CALD1, CALM1, CALR, CALU, CANX, CAP1, CAP2, CARS1, CAT, CAV1, CAV2, CAVIN1, CAVIN2, CCDC69, CCDC92, CCN5, CCND1, CCND2, CCNG1, CCNG2, CCNI, CCPG1, CCT5, CD14, CD151, CD163, CD164, CD248, CD302, CD44, CD46, CD74, CD9, CD99, CDKN1B, CDKN1C, CDKN2C, CDO1, CEBPD, CEP68, CES1, CFH, CFL1, CFLAR, CHL1, CHMP2A, CIDEA, CIDEC, CILP, CIRBP, CITED2, CLEC3B, CLIC1, CLU, CNBP, CNN3, COBLL1, COL15A1, COL1A1, COL1A2, COL3A1, COL4A1, COL4A2, COL5A2, COL5A3, COL6A1, COL6A2, COL6A3, COPS2, COQ8A, CORO1C, COTL1, COX17, COX6B1, COX7A1, CPM, CPNE3, CREBBP, CRIM1, CRYAB, CRYBG3, CSAD, CSRP2, CST3, CSTA, CSTB, CTBP2, CTIF, CTNNA1, CTSB, CTSC, CTSK, CTSL, CTSS, CTSZ, CUTC, CXCL12, CXCL14, CYB5A, CYB5R3, CYCS, CYP1B1, CYP26B1, DAG1, DBI, DCLK1, DCN, DDR1, DDR2, DEPP1, DHCR24, DHDDS, DHFR, DICER1, DIPK1A, DLC1, DNAJB12, DOCK6, DOK1, DPP8, DPT, DPYD, DSG2, DUSP1, DUSP14, DUSP3, DYNC1H1, DYNC1LI2, DYNLL1, ECHDC1, ECHDC2, ECHDC3, EEF1B2, EEF1D, EEF1G, EEF2, EFEMP1, EGFR, EGR1, EHBP1, EHD2, EIF1, EIF1B, EIF2S2, EIF3E, EIF3F, EIF3H, EIF3L, EIF3M, EIF4A2, EIF4B, EIF4EBP2, EIF5A, ELOVL5, EMP1, EMP3, ENO1, ENPP2, EPAS1, EPB41L1, EPB41L4B, EPHX1, ESR1, ETF1, ETFA, ETFB, F13A1, FADS3, FAM114A1, FAM13A, FASN, FAT1, FAU, FBLN2, FBN1, FDFT1, FERMT2, FEZ2, FGF13, FGF2, FHL1, FILIP1L, FKBP1A, FLNA, FMO1, FMO2, FMOD, FN1, FOLR1, FSTL1, FTH1, FZD4, FZD7, GADD45B, GALNT1, GAPDH, GAS2L1, GAS7, GBE1, GDI2, GDPD5, GGPS1, GHR, GLIPR1, GLRX2, GLRX5, GLS, GLUL, GLYAT, GM2A, GMFB, GNAI1, GNB1, GNG12, GNS, GOLGA3, GOLGA8A, GOLGA8H, GPD1, GPD1L, GPI, GPNMB, GPRASP1, GPX1, GPX3, GRN, GSDME, GSN, GSTM1, GSTM2, GSTM3, GSTO1, GTF2H5, GYG2, H1-2, H3-3B, HACD2, HADH, HADHB, HBB, HEY1, HIF1A, HIGD1A, HILPDA, HIPK2, HK2, HLA-B, HLA-C, HLA-DPA1, HLA-DQB1, HLA-DRA, HLA-F, HLA-G, HLF, HMGB2, HNRNPA1, HNRNPA3, HNRNPAB, HNRNPH1, HOOK2, HOXC6, HSD11B1, HSD17B11, HSD17B12, HSP90AA1, HSP90B1, HSPA12A, HSPA1A, HSPA5, HSPA8, HSPA9, HSPB1, HSPB6, HSPB7, HSPB8, HTRA1, HYOU1, IARS1, ID1, ID4, IDI1, IER2, IFI30, IFNGR2, IGBP1, IGF1, IGFBP3, IGFBP4, IGFBP5, IGFBP6, IGFBP7, IL13RA1, IL1R1, IL6ST, ILRUN, INHBB, INSIG1, IRAK1, IRF8, IRS1, IRS2, ISCU, ISG15, ISLR, ITGA7, ITGAE, ITGAV, ITGB1BP1, ITGB5, ITIH5, ITM2A, ITM2B, ITPK1, JUND, KANK1, KAZN, KCTD12, KDELR2, KDELR3, KIAA0040, KIAA0930, KIF5B, KLC1, KPNA1, KPNA3, KRAS, KRCC1, LAIR1, LAMA4, LAMB2, LAMP1, LAP3, LAPTM4A, LAPTM4B, LAPTM5, LARP1, LASP1, LDB2, LDHA, LDHB, LEP, LEPR, LETMD1, LGALS1, LHFPL6, LIMCH1, LIPA, LIPE, LMNA, LMO3, LMOD1, LOX, LOXL2, LPGAT1, LPL, LRP1, LRPPRC, LRRC59, LUM, LYZ, MACF1, MAGED1, MAOB, MAP1B, MAP2K1, MAP3K5, MAP4, MAP7D1, MAPRE1, MARCKS, MARK1, MAST4, MAT2B, MATN2, MATR3, MBD2, MBP, MCAM, MDFIC, MDH1, ME1, MEGF9, MEOX2, MEST, MFAP5, MFSD1, MGLL, MGP, MID1, MKNK2, MMD, MME, MMP14, MMP2, MMP9, MPC2, MSN, MSRB2, MT1E, MT1F, MT1G, MT1H, MT1HL1, MT1X, MT2A, MTCH2, MTDH, MXI1, MXRA5, MYH10, MYL9, MYLIP, MYLK, MYO1C, NACA, NACC2, NAMPT, NAP1L1, NARS1, NBN, NDST1, NDUFB2, NDUFS6, NEK7, NET1, NFKBIA, NID1, NIPSNAP3B, NMB, NME1, NMT2, NNMT, NOL7, NOP10, NOP53, NOTCH3, NPIPB3, NPM1, NPR3, NPY1R, NQO1, NQO2, NR1H3, NR2F2, NR3C1, NREP, NRIP1, NSA2, NTRK2, NUAK1, NUMA1, ODC1, OPHN1, OPTN, ORAI3, OSBPL8, OXA1L, P4HB, PABPC3, PABPC4, PALLD, PALMD, PCBP1, PCDH9, PCK1, PCOLCE2, PCYOX1, PDE3B, PDE4DIP, PDGFRB, PDHA1, PDK2, PDK4, PDXK, PDZD2, PEA15, PEBP1, PECAM1, PEG3, PEMT, PEPD, PER3, PFDN5, PFKFB3, PFN1, PGAM1, PGD, PGK1, PGM1, PGRMC1, PHF3, PHIP, PHLDB1, PICALM, PIK3R1, PIK3R3, PKM, PLA2G2A, PLA2G4A, PLAGL1, PLIN2, PLOD2, PLPP1, PLPP3, PLSCR1, PLSCR4, PLTP, PLVAP, PNN, PNPLA2, PNRC1, PODXL, PON2, POP5, POSTN, PPA1, PPIA, PPP1R1A, PPP2R1B, PPP6C, PRDX2, PRDX6, PREB, PRKAR1A, PRNP, PRR5, PSAP, PSMA6, PSMB5, PSMC2, PSMD1, PSMD14, PSMD8, PSMD9, PTEN, PTGER3, PTGES, PTGES3, PTMA, PTPN11, PTPRF, PTPRO, PXDC1, PYGL, QDPR, R3HDM4, RAB2A, RAB5IF, RAB9A, RAC2, RACK1, RAD21, RAD23B, RAI2, RAMP2, RANBP9, RAPGEF2, RARRES2, RBM39, RBMS1, RBMX, RBPMS, RETSAT, RGCC, RGS2, RGS3, RGS5, RHOA, RHOB, RHOBTB3, RHOQ, RNASE1, RNASE4, RND3, RNF14, RNH1, ROCK2, RPL10, RPL10A, RPL11, RPL12, RPL13, RPL13A, RPL14, RPL15, RPL17, RPL18, RPL19, RPL21, RPL22, RPL23, RPL23A, RPL24, RPL26, RPL27, RPL28, RPL29, RPL3, RPL30, RPL32, RPL34, RPL35, RPL35A, RPL36, RPL36A, RPL36AL, RPL37, RPL37A, RPL38, RPL39, RPL4, RPL41, RPL5, RPL6, RPL7, RPL7A, RPL8, RPL9, RPLP2, RPN2, RPS10, RPS11, RPS12, RPS13, RPS14, RPS15A, RPS16, RPS17, RPS18, RPS19, RPS2, RPS21, RPS24, RPS25, RPS26, RPS27, RPS27A, RPS28, RPS3, RPS3A, RPS4X, RPS5, RPS6, RPS7, RPS8, RPS9, RRAS2, RSL24D1, RTL8C, RTN3, RTN4, S100A10, S100A11, S100A4, S100A6, S100B, SAMD4A, SAMM50, SAR1A, SATB1, SCARB2, SCD, SCP2, SCUBE2, SDC2, SDCBP, SEC11A, SEC31A, SELENBP1, SELENOP, SEMA3C, SERF2, SERPING1, SERPINH1, SET, SFRP1, SGCB, SH3BGRL, SH3BGRL3, SH3GLB1, SHC1, SHLD2, SIDT2, SIK2, SIL1, SLC19A3, SLC1A4, SLC24A3, SLC25A1, SLC25A46, SLC25A6, SLC29A1, SLC39A14, SLC5A3, SLIT3, SLK, SNCA, SND1, SNRK, SNX10, SOBP, SOCS2, SOD3, SORBS1, SOS1, SOX4, SP3, SPARC, SPON2, SPP1, SPTAN1, SPTBN1, SRGN, SRPX, SRPX2, SRRM2, SRSF11, SRSF5, SRSF7, ST13, STAB1, STAG2, STARD7, STAT3, STK24, STON1, STS, SUB1, SUCLG1, SUCLG2, SULT1A1, SULT1A2, SUMO4, SUN1, SVEP1, SVIL, SYNE2, SYNE3, SYNM, SYNPO, TAGLN, TALDO1, TARBP1, TAX1BP3, TBC1D16, TBC1D9, TCF4, TCF7, TCF7L2, TCTA, TF, TFPI, TFRC, TGFBI, TGOLN2, THBS2, THY1, THYN1, TIMM13, TIMM17A, TIMM8B, TIMP1, TIMP3, TIMP4, TJP2, TK2, TKT, TLN2, TM7SF2, TMED2, TMEM100, TMEM14B, TMEM184B, TMEM47, TNFAIP8, TNFRSF21, TNFSF10, TNIP1, TNS2, TNS3, TOB1, TOB2, TOR1AIP1, TPM2, TPSAB1, TPSB2, TPT1, TRA2A, TRAM1, TRIM16, TRIM22, TRIM8, TSC22D1, TSC22D3, TSKU, TSLIG3A, TSPAN13, TSPAN3, TSPO, TTC3, TUBA1A, TUBA1B, TUBA1C, TUBB, TUBB2A, TUBB3, TUBB4B, TUBB6, TWIST1, TXNIP, TXNRD1, TYROBP, UBE2G2, UBE2K, UBXN1, UCHL1, UCHL3, UCP2, UGCG, UGP2, VCAM1, VCAN, VCL, VDAC1, VEGFA, VLDLR, VOPP1, VSIG4, WARS1, WASF3, WSB1, WSB2, YARS1, YBX3, YIF1A, YTHDC1, YWHAB, YWHAE, YWHAZ, YY1, ZBTB16, ZC3H4, ZCCHC24, ZFAND5, ZFP36L1, ZFP36L2, ZMPSTE24, ZNF22, ZNF395
